Source: Rummagene, which extracts columns of genes from supplementary tables. Genes are given as human symbols even where the study used another organism, and not in the table's order.

Genes (6): C2, C3, C4A, C5, C6, C7
Column: bioengineering-12-00679.nxml-Table_A1-Channel; bioengineering-12-00679.nxml-Table_A2-Unnamed_0; bioengineering-12-00679.nxml-Table_A3-Unnamed_0; bioengineering-12-00679.nxml-Table_3-Unnamed_0; bioengineering-12-00679.nxml-Table_4-Unnamed_0; and 1 more

Paper: PMC12292518
